Paper: PMC8261960 (part 2 of 2)
Source: Rummagene, which extracts columns of genes from supplementary tables. Genes are given as human symbols even where the study used another organism, and not in the table's order.

Column: 13578_2021_637_MOESM11_ESM.xlsx-Ect_vs_Eut_Nor_all_differ_gene-FeatureName
Genes (695): A2M, ABCA1, ABLIM1, ACTA2, ACTN1, ACTN4, ADAMTS1, ADAMTS4, ADIRF, AEBP1, AFF4, AHCYL1, AHNAK, AHSA1, AKAP12, AKAP13, AKAP9, ALKAL2, AMD1, ANKRD10, ANKRD12, ANKRD37, ANTXR1, ANXA1, ANXA6, APLP2, APOE, APP, AREG, ARHGAP21, ARHGAP29, ARID1B, ARID5B, ARIH1, ARL5B, ARL6IP5, ARRDC3, ASH1L, ATF3, ATF4, ATP1A1, ATP1B1, ATP1B3, ATP2A2, B2M, B4GALT1, BAG3, BASP1, BAZ1A, BAZ2B, BBX, BCAS2, BGN, BHLHE40, BNIP3L, BRD2, BRI3, BST2, BTF3, BTG1, BTG2, BTG3, C11orf96, C1R, C1S, C3, C7, CACYBP, CALD1, CALM2, CAMK2N1, CAMTA1, CAPN2, CAST, CAV1, CAVIN1, CCDC50, CCDC59, CCDC80, CCDC85B, CCL2, CCN1, CCN2, CCN5, CCNI, CCNL1, CCT4, CD44, CD55, CD59, CD63, CDC42EP3, CDKN1A, CDKN1C, CDV3, CEBPB, CEBPD, CFH, CFI, CHD1, CHL1, CHMP1B, CHORDC1, CIRBP, CITED2, CKS2, CLDN11, CLEC2B, CLK1, CLU, CNN2, COL12A1, COL14A1, COL16A1, COL18A1, COL1A2, COL4A1, COL6A1, COL6A2, COL6A3, COL8A1, COLEC11, COMMD6, COMT, COX7C, COXFA4L2, CPE, CREBRF, CREM, CRISPLD2, CRYAB, CSRNP1, CSRP1, CSRP2, CST3, CTHRC1, CTNNAL1, CTNNB1, CTSF, CTSL, CTSZ, CXCL1, CXCL2, CXCL3, CXCL8, CYBRD1, CYCS, CYSTM1, DCN, DDIT3, DDIT4, DDR2, DDX21, DDX24, DDX3X, DIRAS3, DKK3, DLK1, DNAJA1, DNAJA4, DNAJB1, DNAJB4, DNAJB6, DPYSL2, DPYSL3, DRC9, DSE, DST, DSTN, DUSP1, DUSP2, DUSP5, DYNC1I2, EEF1A1, EEF1D, EEF2, EFEMP1, EGR1, EGR3, EIF1, EIF1B, EIF3D, EIF3E, EIF3J, EIF3L, EIF4A2, EIF4A3, EIF4B, EIF4E, EIF5, ELL2, ELOC, EMILIN1, EMP2, ENAH, ENG, EPAS1, EPB41L2, EPHX1, EPS8, ERN1, ERRFI1, ETF1, FAM133B, FAM162A, FAM177A1, FAU, FBXO32, FERMT2, FGF7, FGFR1, FGFR1OP2, FHL2, FILIP1L, FKBP4, FLNA, FN1, FNDC3B, FOS, FOSB, FOSL2, FOXO3, FOXP1, FTH1, FTL, FXR1, FXYD1, G0S2, G3BP1, GABARAPL1, GABARAPL2, GADD45A, GADD45B, GADD45G, GAS1, GAS6, GEM, GLG1, GLRX, GLS, GLUL, GNG11, GPBP1, GPRC5A, GREB1, GSN, GSTM3, HBP1, HEBP1, HERPUD1, HES1, HES4, HEXIM1, HIF1A, HLA-A, HLA-B, HLA-E, HMOX1, HNRNPH3, HNRNPU, HOMER1, HOPX, HSP90AA1, HSP90AB1, HSPA1A, HSPA1B, HSPA6, HSPA8, HSPA9, HSPB1, HSPD1, HSPE1, HSPH1, HTRA1, ICAM1, ID2, ID3, ID4, IER2, IER3, IER5, IFI16, IFRD1, IGBP1, IGFBP3, IGFBP4, IGFBP5, IGFBP6, IGFBP7, IL1R1, IL32, IL6, IL6ST, ING1, ING2, INHBA, INTS6, IQGAP1, IRF1, IRF2BP2, IRS2, ISCU, ITGAV, ITGB1, JAK1, JMJD1C, JMY, JUN, JUNB, JUND, KANK2, KCNE4, KCTD12, KDM6B, KIDINS220, KLF10, KLF2, KLF4, KLF6, KLF9, KMT2A, KMT2E, KRT18, KTN1, LAMA4, LAMB1, LAMB2, LAMP1, LAMP2, LAMP5, LBH, LDHA, LEPROT, LGALS3, LGALS3BP, LHFPL6, LIMA1, LIMS1, LMCD1, LMNA, LPP, LRP1, LRRFIP1, LTBP2, LTBP3, LUZP1, LXN, MACF1, MAFB, MAFF, MAP1LC3B, MAPRE1, MAT2A, MBNL1, MBNL2, MCAM, MCL1, METAP2, MFAP4, MFGE8, MGP, MGST3, MIDN, MLF1, MLXIP, MMP2, MMP23B, MOB4, MORF4L2, MPHOSPH8, MRC2, MRPL18, MSI2, MT-ND3, MT1E, MT1X, MT2A, MTCH1, MYADM, MYC, MYH11, MYH9, MYL9, MYLK, NACA, NAF1, NAMPT, NAP1L1, NBL1, NDUFS4, NECTIN2, NEXN, NFAT5, NFE2L2, NFIB, NFIL3, NFIX, NFKB1, NFKBIA, NFKBIZ, NNMT, NOP53, NPM1, NR4A1, NR4A2, NR4A3, NRP2, NSA2, NSD3, NUDT4, NUPR1, OAT, OAZ1, OPTN, PABPC1, PABPC4, PAWR, PCBP2, PCMTD1, PDCD4, PDGFRA, PDLIM3, PEG10, PEG3, PFDN5, PHLDA1, PIM1, PIM3, PLA2G2A, PLAAT3, PLAT, PLD3, PLIN2, PLOD2, PLPP3, PLS3, PLTP, PMP22, PNPLA8, PNRC1, PNRC2, POLR1D, PPFIBP1, PPP1R12A, PPP1R12B, PPP1R15A, PPP1R15B, PPP2CB, PRELP, PRNP, PSAP, PTGES3, PTGIS, PTP4A1, PTP4A2, PTTG1IP, PUM1, PURA, RAB21, RAB7A, RACK1, RANBP2, RAP1B, RARRES1, RARRES2, RB1CC1, RBBP6, RBFOX2, RBMS1, RBMX, RBP1, RBPJ, RDX, REEP5, REL, RESF1, REXO2, RGS16, RGS2, RGS5, RHEB, RHOB, RHOBTB3, RNASE1, RND3, ROCK1, RPL12, RPL13, RPL14, RPL17, RPL18, RPL19, RPL21, RPL22L1, RPL23, RPL23A, RPL24, RPL26, RPL3, RPL30, RPL31, RPL32, RPL34, RPL35A, RPL36, RPL36A, RPL36AL, RPL37, RPL37A, RPL38, RPL39, RPL41, RPL5, RPL6, RPL7, RPL7A, RPL8, RPL9, RPLP1, RPLP2, RPS10, RPS12, RPS13, RPS14, RPS15, RPS15A, RPS16, RPS17, RPS18, RPS20, RPS21, RPS23, RPS24, RPS25, RPS27, RPS27A, RPS29, RPS3, RPS7, RPS8, RPS9, RRAD, RSL24D1, RSRC2, RTN4, RUNX1, RYBP, S100A10, S100A6, SARAF, SAT1, SBDS, SCAF11, SCARB2, SDCBP, SELENOK, SELENOM, SELENOP, SEMA3C, SERINC1, SERPINE1, SERPINE2, SERPINF1, SERPING1, SERTAD1, SF1, SGCE, SGK1, SH3BP5, SINHCAF, SKIL, SLC25A3, SLC25A36, SLC25A37, SLC2A3, SLC38A2, SLC3A2, SLC40A1, SMARCA2, SMIM26, SMOC2, SMS, SNRPN, SNX3, SOCS3, SOD1, SOD2, SOD3, SOX4, SPAG9, SPARC, SPART, SPATS2L, SPRR2F, SPSB1, SPTAN1, SPTBN1, SQSTM1, SRRM2, SSPN, ST13, ST3GAL4, STAR, STAT3, SVIL, SYF2, SYNE2, SYNPO2, SYPL1, TACC1, TAF1D, TAGLN, TCEAL3, TCEAL4, TCEAL9, TCF21, TCP1, TENT5A, TFPI2, TGOLN2, THAP2, THBS1, THBS2, TIMP1, TIMP2, TIMP3, TIPARP, TKT, TLE4, TM4SF1, TMBIM6, TMEM165, TMEM176A, TMEM176B, TMEM50A, TMSB10, TNFAIP2, TNFAIP3, TNFRSF12A, TNXB, TOMM7, TOP1, TPM1, TPM2, TPT1, TRA2B, TSC22D1, TSC22D2, TSEN34, TSHZ2, TSPAN5, TSPAN8, TSPO, TSPYL2, TUBA1C, TUBB4B, TWIST1, UACA, UAP1, UBC, UBE2B, UBE2D3, UBE2H, UGCG, UGP2, VAMP2, VAPA, VASN, VDAC2, VGLL4, VIM, VMP1, WAC, WASL, WSB1, WTAP, WWTR1, YAP1, YBX3, YME1L1, YPEL5, YTHDC1, YWHAG, YWHAZ, YY1, ZBTB20, ZEB2, ZFAND2A, ZFAND5, ZFP36, ZFP36L1, ZFP36L2, ZNF106, ZNF331, ZNF503

Column: 13578_2021_637_MOESM11_ESM.xlsx-Eut_vs_Ect_Nor_all_differ_gene-FeatureID; 13578_2021_637_MOESM11_ESM.xlsx-Nor_vs_Ect_Eut_all_differ_gene-FeatureID
Genes (1064): ACADVL, ACP1, ACTB, ACTG1, ACTR2, ADAM12, ADH5, ADI1, ADISSP, ADRA2C, AKR1A1, AKR7A2, ALDH1A1, ALDH1A2, ALKBH7, ANAPC11, ANAPC16, ANP32A, ANP32B, ANP32E, ANXA5, ANXA7, AOPEP, AP2M1, AP2S1, APCDD1, APEX1, APRT, ARF1, ARF4, ARF5, ARHGDIA, ARL1, ARL2, ARL3, ARL6IP1, ARL6IP4, ARLN, ARMCX3, ARPC1A, ARPC1B, ARPC2, ARPC3, ARPC5, ASAH1, ATOX1, ATP2B1, ATP5F1A, ATP5F1B, ATP5F1C, ATP5F1D, ATP5F1E, ATP5IF1, ATP5MC1, ATP5MC2, ATP5MC3, ATP5ME, ATP5MF, ATP5MG, ATP5MJ, ATP5MK, ATP5PB, ATP5PD, ATP5PF, ATP5PO, ATP6AP2, ATP6V0B, ATP6V0D1, ATP6V0E1, ATP6V1F, ATP6V1G1, ATRAID, AURKAIP1, BAD, BANF1, BAX, BBLN, BCAP29, BCL7C, BEX3, BLOC1S1, BOD1, BRK1, BSG, BTF3, BTF3L4, BUD31, C11orf58, C12orf57, C17orf58, C19orf53, C1QBP, C1orf122, C5orf24, CACNA1D, CALM2, CALM3, CALR, CALU, CAMLG, CAMTA1, CAP1, CAPNS1, CAPZB, CARHSP1, CAVIN3, CBX1, CBX3, CCAR1, CCND2, CCT3, CCT5, CCT6A, CCT7, CCT8, CD151, CD24, CD248, CD63, CD81, CD99, CDC26, CDC37, CDC42, CDK2AP1, CDK4, CENPF, CENPX, CETN2, CFDP1, CFL1, CHCHD1, CHCHD10, CHCHD2, CHID1, CHLSN, CHMP2A, CHMP3, CHMP5, CHURC1, CIAO2B, CIB1, CKAP4, CKB, CKS1B, CKS2, CLEC11A, CLIC1, CLNS1A, CLTA, CLTB, CMTM3, CNN3, CNPY2, COA3, COA4, COL3A1, COL5A1, COMMD4, COPB1, COPB2, COPE, COPS6, COPS9, COPZ1, COPZ2, COTL1, COX14, COX20, COX4I1, COX5A, COX5B, COX6A1, COX6B1, COX6C, COX7A1, COX7A2, COX7A2L, COX7B, COX7C, COX8A, COXFA4, CPXM1, CRABP2, CSNK2B, CST3, CSTB, CTNNB1, CTSC, CTSD, CTSK, CUEDC2, CUTA, CWC15, CXCL12, CYB5R3, CYBA, CYC1, CYP1B1, CZIB, DAD1, DARS1, DBI, DBN1, DCTN2, DCTN3, DDAH2, DDOST, DDT, DDX18, DDX46, DECR1, DEK, DGUOK, DIO2, DNAJA2, DNAJC8, DNPH1, DPY30, DRAP1, DUT, DYNLL1, DYNLRB1, DYNLT1, EBPL, ECH1, ECHS1, ECI1, ECM1, EDF1, EDNRA, EEF1A1, EEF1B2, EEF1D, EFEMP2, EID1, EIF2S2, EIF2S3, EIF3F, EIF3G, EIF3H, EIF3I, EIF3K, EIF3M, EIF4A1, EIF4E2, EIF4EBP1, EIF5A, EIF6, ELOB, EMP3, EMX2, ENO1, ENSA, ENY2, ERGIC2, ERGIC3, ERH, ERLEC1, ERP29, ESD, ESR1, ETFB, EVA1B, F13A1, FAAP20, FAM204A, FAM89B, FAU, FBL, FBLN1, FBN1, FCGRT, FDPS, FIBP, FIS1, FJX1, FKBP10, FKBP11, FKBP1A, FKBP2, FKBP3, FKBP7, FKBP8, FLYWCH2, FOXL2, FSCN1, GABARAPL2, GADD45GIP1, GAPDH, GCSH, GDF7, GDI2, GET3, GHITM, GJA1, GLIPR1, GLRX5, GNAI2, GNAI3, GNAS, GNB2, GNG5, GPX4, GPX8, GRHPR, GRN, GSTM3, GSTO1, GSTP1, GTF2A2, GTF2H5, GTF3C6, GUK1, GYPC, H1-10, H2AJ, H2AX, H2AZ1, H2AZ2, H3-3A, H3-3B, H4C3, HADHB, HAND2, HCFC1R1, HDAC2, HDDC2, HEBP2, HIGD2A, HIKESHI, HINT1, HINT2, HLA-A, HLA-C, HM13, HMGB1, HMGB2, HMGN1, HMGN2, HMGN3, HNRNPA1, HNRNPA3, HNRNPAB, HNRNPD, HNRNPF, HNRNPH1, HNRNPK, HNRNPR, HOXA10, HOXA11, HSBP1, HSD17B10, HSP90B1, HSPA2, HSPA5, IAH1, ID1, IER3IP1, IFI27, IFI27L2, IFITM1, IFITM2, IFITM3, IFT25, IFT38, IFT57, IGF1, IGFBP2, IK, IKBIP, IL32, ILF2, ILK, IMPDH2, IP6K2, ISCU, ISG15, ISLR, ISOC1, ISOC2, ITGA6, ITM2B, ITPA, ITPR2, JPT1, JTB, KDELR1, KDELR2, KHDRBS1, KIF21A, KRR1, KRT10, KRT19, KRTCAP2, LAMTOR1, LAMTOR2, LAMTOR4, LAMTOR5, LAPTM4A, LAPTM4B, LARS1, LDHB, LGALS1, LGALS3BP, LITAF, LMAN1, LMAN2, LMO4, LRPAP1, LSM2, LSM3, LSM4, LSM5, LSM7, LSM8, LTAP1, LUM, LY6E, MACROH2A1, MAGED1, MAGED2, MAGEH1, MAGOH, MANF, MAP1LC3A, MAP2K2, MARCKS, MARCKSL1, MAZ, MCRIP1, MCTS1, MDH1, MDH2, MDK, MED4, MESD, METRN, METTL26, METTL9, MFAP2, MFAP4, MGP, MICOS10, MICOS13, MIF, MLEC, MLF2, MMP11, MOB1A, MORF4L1, MPC2, MPG, MPLKIP, MPST, MRFAP1, MRPL11, MRPL14, MRPL20, MRPL27, MRPL32, MRPL33, MRPL40, MRPL41, MRPL43, MRPL47, MRPL51, MRPL52, MRPL54, MRPL57, MRPS15, MRPS21, MRPS26, MRPS34, MRPS6, MSRB2, MTDH, MTPN, MXD4, MXRA7, MXRA8, MYDGF, MYL12A, MYL12B, MYL6, MYL6B, MZT2A, MZT2B, N4BP2L2, NAA38, NAP1L4, NASP, NBDY, NCBP2, NDFIP1, NDN, NDUFA1, NDUFA10, NDUFA11, NDUFA12, NDUFA13, NDUFA2, NDUFA3, NDUFA5, NDUFA6, NDUFA8, NDUFAB1, NDUFAF3, NDUFAF8, NDUFB1, NDUFB10, NDUFB11, NDUFB2, NDUFB3, NDUFB4, NDUFB5, NDUFB6, NDUFB7, NDUFB8, NDUFB9, NDUFC1, NDUFC2, NDUFS2, NDUFS3, NDUFS4, NDUFS5, NDUFS6, NDUFS7, NDUFS8, NDUFV2, NEDD8, NENF, NES, NHERF2, NHP2, NICOL1, NID1, NIFK, NME1, NME3, NME4, NOL7, NONO, NOP10, NPC2, NPW, NRBP1, NREP, NRP1, NUCB1, NUCB2, NUCKS1, NUDC, NUTF2, OAF, OAZ1, OCIAD1, ODC1, OGN, OLA1, OLFM1, OLFML2B, OLFML3, ORMDL1, OSBPL1A, OSR2, OST4, OSTC, P2RY14, P4HA2, P4HB, PA2G4, PABPN1, PAIP2, PALLD, PAMR1, PARK7, PARP1, PBX1, PCBD1, PCBP1, PCDH18, PCLAF, PCMT1, PCOLCE, PCSK5, PDAP1, PDCD5, PDCD6, PDIA3, PDIA4, PDIA6, PDLIM1, PDLIM2, PDLIM4, PDS5B, PEBP1, PEMT, PENK, PET100, PFDN1, PFDN2, PFDN5, PFN1, PGAM1, PGK1, PGLS, PGR, PGRMC1, PHB1, PHB2, PHPT1, PIK3R1, PIN1, PIN4, PKDCC, PKIG, PKM, PLEKHA5, PLPP1, PMEPA1, PMP22, PNKD, POLR1D, POLR1H, POLR2E, POLR2F, POLR2G, POLR2I, POLR2J, POLR2K, POLR2L, POMP, PPA1, PPDPF, PPIA, PPIB, PPIC, PPIG, PPM1G, PPP1CB, PPP1R14A, PPP1R14B, PPP2R1A, PPP4C, PRDM1, PRDX1, PRDX2, PRDX3, PRDX4, PRDX5, PRDX6, PRELID1, PRKDC, PRMT1, PRPF40A, PRRX1, PRSS23, PRXL2A, PSMA1, PSMA2, PSMA3, PSMA4, PSMA5, PSMA7, PSMB1, PSMB2, PSMB3, PSMB4, PSMB5, PSMB6, PSMB7, PSMC3, PSMC5, PSMC6, PSMD13, PSMD2, PSMD4, PSMD7, PSMD8, PSME1, PSME2, PSMG2, PTCH1, PTGR1, PTK7, PTMA, PTMS, PTN, PTTG1, PUF60, PYURF, QPRT, RAB11A, RAB13, RAB14, RAB1A, RAB2A, RAB34, RABAC1, RAC1, RACK1, RAI14, RALY, RAMP1, RAN, RANBP1, RASD1, RBBP4, RBBP7, RBIS, RBM17, RBM3, RBM8A, RBP7, RBX1, RCN1, RCN2, RER1, REV3L, REX1BD, RHEB, RHOA, RHOC, RNASEH2C, RNF181, RNF187, RNF7, RNH1, RNPS1, ROMO1, RORB, RPAIN, RPL10, RPL10A, RPL11, RPL12, RPL13A, RPL14, RPL15, RPL18A, RPL19, RPL21, RPL22, RPL22L1, RPL23A, RPL24, RPL26, RPL26L1, RPL27, RPL27A, RPL28, RPL29, RPL30, RPL32, RPL34, RPL35, RPL35A, RPL37, RPL37A, RPL39, RPL4, RPL6, RPL7, RPL7A, RPL7L1, RPL8, RPL9, RPLP0, RPLP1, RPLP2, RPN2, RPS11, RPS12, RPS13, RPS14, RPS15, RPS15A, RPS16, RPS18, RPS19, RPS19BP1, RPS2, RPS21, RPS23, RPS24, RPS25, RPS26, RPS27, RPS27A, RPS27L, RPS28, RPS29, RPS3, RPS3A, RPS4X, RPS5, RPS6, RPS8, RPSA, RSL24D1, RSRP1, RTF2, RTL8C, RTN3, RTRAF, RWDD1, S100A11, S100A13, S100A16, S100A4, S100A6, SAP18, SAR1A, SAT2, SCAND1, SCP2, SDC2, SDF2L1, SDF4, SDHD, SEC11A, SEC61A1, SEC61B, SEC61G, SELENOF, SELENOH, SELENOM, SELENOS, SELENOW, SEM1, SEPTIN2, SEPTIN7, SERF2, SERP1, SERPINB6, SERPINH1, SET, SF3B2, SF3B5, SF3B6, SFRP1, SFRP4, SH3BGRL, SH3BGRL3, SIVA1, SKA2, SKP1, SLC25A5, SLC25A6, SLC39A1, SLC39A6, SLC39A7, SLC5A3, SLIRP, SMAD5, SMARCB1, SMC3, SMC4, SMDT1, SMIM26, SMIM7, SMS, SNF8, SNRPB, SNRPB2, SNRPC, SNRPD1, SNRPD2, SNRPD3, SNRPE, SNRPF, SNRPG, SNU13, SNW1, SNX3, SNX6, SOCS1, SOCS2, SP3, SPARCL1, SPCS1, SPCS2, SPCS3, SPIN1, SPON2, SRI, SRM, SRP14, SRP19, SRP72, SRP9, SRRM1, SRSF10, SRSF2, SRSF3, SRSF6, SRSF7, SRSF9, SSB, SSBP1, SSBP4, SSNA1, SSR1, SSR2, SSR3, SSR4, SSU72, STMN1, STMP1, STOML2, STRAP, STUB1, SUB1, SUCLG1, SUMO1, SUMO2, SUPT16H, SURF4, TAF10, TAGLN2, TALDO1, TAX1BP3, TBCA, TBCB, TCEA1, TCEAL7, TCEAL8, TCEAL9, TCF12, TCF4, TFG, TGFB1I1, TGFBI, TGM2, THOC7, THRAP3, THY1, TIA1, TIMM13, TIMM8B, TLE5, TMA7, TMBIM4, TMCO1, TMED10, TMED2, TMED4, TMED9, TMEM106B, TMEM141, TMEM147, TMEM14B, TMEM14C, TMEM167A, TMEM205, TMEM208, TMEM219, TMEM230, TMEM256, TMEM258, TMEM263, TMEM59, TMEM9, TMEM98, TMSB10, TMSB4X, TNC, TOMM20, TOMM22, TOP2A, TP53I3, TPBG, TPI1, TPM3, TPM4, TRA2A, TRAM1, TRAPPC1, TRAPPC2L, TRIOBP, TRIP6, TRIR, TRMT112, TSEN34, TSPAN3, TUBA1A, TUBA1B, TUBB, TUFM, TUT4, TWIST2, TXN, TXN2, TXNDC17, TXNIP, TXNL1, TXNL4A, TYMS, U2SURP, UBA52, UBB, UBE2C, UBE2D2, UBE2E3, UBE2I, UBE2L3, UBE2M, UBE2N, UBE2R2, UBE2S, UBE2V2, UBL5, UBXN1, UBXN4, UFC1, UFM1, UPF3A, UQCC2, UQCR10, UQCR11, UQCRB, UQCRC2, UQCRFS1, UQCRH, UQCRQ, UXT, VCAN, VDAC1, VDAC3, VEGFB, VKORC1, VPS28, VPS29, WDR83OS, WFDC1, WLS, WNT2, WNT4, WNT5A, XPO1, XRCC5, XRCC6, XRN2, YBX1, YIF1A, YIPF3, YTHDF2, YWHAB, YWHAE, YWHAH, YWHAQ, ZBTB38, ZC3H13, ZC3H15, ZCRB1, ZNF22, ZNF428, ZNF516, ZNF704, ZNF706, ZNHIT1, ZRANB2, ZYX

Column: 13578_2021_637_MOESM11_ESM.xlsx-Eut_vs_Ect_Nor_all_differ_gene-FeatureName; 13578_2021_637_MOESM11_ESM.xlsx-Nor_vs_Ect_Eut_all_differ_gene-FeatureName
Genes (1070): ACADVL, ACP1, ACTB, ACTG1, ACTR2, ADAM12, ADH5, ADI1, ADISSP, ADRA2C, AKR1A1, AKR7A2, ALDH1A1, ALDH1A2, ALKBH7, ANAPC11, ANAPC16, ANP32A, ANP32B, ANP32E, ANXA5, ANXA7, AOPEP, AP2M1, AP2S1, APCDD1, APEX1, APRT, ARF1, ARF4, ARF5, ARHGDIA, ARL1, ARL2, ARL3, ARL6IP1, ARL6IP4, ARLN, ARMCX3, ARPC1A, ARPC1B, ARPC2, ARPC3, ARPC5, ASAH1, ATOX1, ATP2B1, ATP5F1A, ATP5F1B, ATP5F1C, ATP5F1D, ATP5F1E, ATP5IF1, ATP5MC1, ATP5MC2, ATP5MC3, ATP5ME, ATP5MF, ATP5MG, ATP5MJ, ATP5MK, ATP5PB, ATP5PD, ATP5PF, ATP5PO, ATP6AP2, ATP6V0B, ATP6V0D1, ATP6V0E1, ATP6V1F, ATP6V1G1, ATRAID, AURKAIP1, BAD, BANF1, BAX, BBLN, BCAP29, BCL7C, BEX3, BLOC1S1, BOD1, BRK1, BSG, BTF3, BTF3L4, BUD31, C11orf58, C12orf57, C17orf58, C19orf53, C1QBP, C1orf122, C5orf24, CACNA1D, CALM2, CALM3, CALR, CALU, CAMLG, CAMTA1, CAP1, CAPNS1, CAPZB, CARHSP1, CAVIN3, CBX1, CBX3, CCAR1, CCND2, CCT3, CCT5, CCT6A, CCT7, CCT8, CD151, CD24, CD248, CD63, CD81, CD99, CDC26, CDC37, CDC42, CDK2AP1, CDK4, CENPF, CENPX, CETN2, CFDP1, CFL1, CHCHD1, CHCHD10, CHCHD2, CHID1, CHLSN, CHMP2A, CHMP3, CHMP5, CHURC1, CIAO2B, CIB1, CKAP4, CKB, CKS1B, CKS2, CLEC11A, CLIC1, CLNS1A, CLTA, CLTB, CMTM3, CNN3, CNPY2, COA3, COA4, COL3A1, COL5A1, COMMD4, COPB1, COPB2, COPE, COPS6, COPS9, COPZ1, COPZ2, COTL1, COX14, COX20, COX4I1, COX5A, COX5B, COX6A1, COX6B1, COX6C, COX7A1, COX7A2, COX7A2L, COX7B, COX7C, COX8A, COXFA4, CPXM1, CRABP2, CSNK2B, CST3, CSTB, CTNNB1, CTSC, CTSD, CTSK, CUEDC2, CUTA, CWC15, CXCL12, CYB5R3, CYBA, CYC1, CYP1B1, CZIB, DAD1, DARS1, DBI, DBN1, DCTN2, DCTN3, DDAH2, DDOST, DDT, DDX18, DDX46, DECR1, DEK, DGUOK, DIO2, DNAJA2, DNAJC8, DNPH1, DPY30, DRAP1, DUT, DYNLL1, DYNLRB1, DYNLT1, EBPL, ECH1, ECHS1, ECI1, ECM1, EDF1, EDNRA, EEF1A1, EEF1B2, EEF1D, EFEMP2, EID1, EIF2S2, EIF2S3, EIF3F, EIF3G, EIF3H, EIF3I, EIF3K, EIF3M, EIF4A1, EIF4E2, EIF4EBP1, EIF5A, EIF6, ELOB, EMP3, EMX2, ENO1, ENSA, ENY2, ERGIC2, ERGIC3, ERH, ERLEC1, ERP29, ESD, ESR1, ETFB, EVA1B, F13A1, FAAP20, FAM204A, FAM89B, FAU, FBL, FBLN1, FBN1, FCGRT, FDPS, FIBP, FIS1, FJX1, FKBP10, FKBP11, FKBP1A, FKBP2, FKBP3, FKBP7, FKBP8, FLYWCH2, FOXL2, FSCN1, GABARAPL2, GADD45GIP1, GAPDH, GCSH, GDF7, GDI2, GET3, GHITM, GJA1, GLIPR1, GLRX5, GNAI2, GNAI3, GNAS, GNB2, GNG5, GPX4, GPX8, GRHPR, GRN, GSTM3, GSTO1, GSTP1, GTF2A2, GTF2H5, GTF3C6, GUK1, GYPC, H1-10, H2AJ, H2AX, H2AZ1, H2AZ2, H3-3A, H3-3B, H4C3, HADHB, HAND2, HCFC1R1, HDAC2, HDDC2, HEBP2, HIGD2A, HIKESHI, HINT1, HINT2, HLA-A, HLA-C, HM13, HMGB1, HMGB2, HMGN1, HMGN2, HMGN3, HNRNPA1, HNRNPA3, HNRNPAB, HNRNPD, HNRNPF, HNRNPH1, HNRNPK, HNRNPR, HOXA10, HOXA11, HSBP1, HSD17B10, HSP90B1, HSPA2, HSPA5, IAH1, ID1, IER3IP1, IFI27, IFI27L2, IFITM1, IFITM2, IFITM3, IFT25, IFT38, IFT57, IGF1, IGFBP2, IK, IKBIP, IL32, ILF2, ILK, IMPDH2, IP6K2, ISCU, ISG15, ISLR, ISOC1, ISOC2, ITGA6, ITM2B, ITPA, ITPR2, JPT1, JTB, KDELR1, KDELR2, KHDRBS1, KIF21A, KRR1, KRT10, KRT19, KRTCAP2, LAMTOR1, LAMTOR2, LAMTOR4, LAMTOR5, LAPTM4A, LAPTM4B, LARS1, LDHB, LGALS1, LGALS3BP, LITAF, LMAN1, LMAN2, LMO4, LRPAP1, LSM2, LSM3, LSM4, LSM5, LSM7, LSM8, LTAP1, LUM, LY6E, MACROH2A1, MAGED1, MAGED2, MAGEH1, MAGOH, MANF, MAP1LC3A, MAP2K2, MARCKS, MARCKSL1, MAZ, MCRIP1, MCTS1, MDH1, MDH2, MDK, MED4, MESD, METRN, METTL26, METTL9, MFAP2, MFAP4, MGP, MICOS10, MICOS13, MIF, MLEC, MLF2, MMP11, MOB1A, MORF4L1, MPC2, MPG, MPLKIP, MPST, MRFAP1, MRPL11, MRPL14, MRPL20, MRPL27, MRPL32, MRPL33, MRPL40, MRPL41, MRPL43, MRPL47, MRPL51, MRPL52, MRPL54, MRPL57, MRPS15, MRPS21, MRPS26, MRPS34, MRPS6, MSRB2, MT-ATP6, MT-ATP8, MT-CO1, MT-CO2, MT-CO3, MT-ND3, MT-ND4L, MT-ND5, MTDH, MTPN, MXD4, MXRA7, MXRA8, MYDGF, MYL12A, MYL12B, MYL6, MYL6B, MZT2A, MZT2B, N4BP2L2, NAA38, NAP1L4, NASP, NBDY, NCBP2, NDFIP1, NDN, NDUFA1, NDUFA10, NDUFA11, NDUFA12, NDUFA13, NDUFA2, NDUFA3, NDUFA5, NDUFA6, NDUFA8, NDUFAB1, NDUFAF3, NDUFAF8, NDUFB1, NDUFB10, NDUFB11, NDUFB2, NDUFB3, NDUFB4, NDUFB5, NDUFB6, NDUFB7, NDUFB8, NDUFB9, NDUFC1, NDUFC2, NDUFS2, NDUFS3, NDUFS4, NDUFS5, NDUFS6, NDUFS7, NDUFS8, NDUFV2, NEDD8, NENF, NES, NHERF2, NHP2, NICOL1, NID1, NIFK, NME1, NME3, NME4, NOL7, NONO, NOP10, NPC2, NPW, NRBP1, NREP, NRP1, NUCB1, NUCB2, NUCKS1, NUDC, NUTF2, OAF, OAZ1, OCIAD1, ODC1, OGN, OLA1, OLFM1, OLFML2B, OLFML3, ORMDL1, OSBPL1A, OSR2, OST4, OSTC, P2RY14, P4HA2, P4HB, PA2G4, PABPN1, PAIP2, PALLD, PAMR1, PARK7, PARP1, PBX1, PCBD1, PCBP1, PCDH18, PCLAF, PCMT1, PCOLCE, PCSK5, PDAP1, PDCD5, PDCD6, PDIA3, PDIA4, PDIA6, PDLIM1, PDLIM2, PDLIM4, PDS5B, PEBP1, PEMT, PENK, PET100, PFDN1, PFDN2, PFDN5, PFN1, PGAM1, PGK1, PGLS, PGR, PGRMC1, PHB1, PHB2, PHPT1, PIK3R1, PIN1, PIN4, PKDCC, PKIG, PKM, PLEKHA5, PLPP1, PMEPA1, PMP22, PNKD, POLR1D, POLR1H, POLR2E, POLR2F, POLR2G, POLR2I, POLR2J, POLR2K, POLR2L, POMP, PPA1, PPDPF, PPIA, PPIB, PPIC, PPIG, PPM1G, PPP1CB, PPP1R14A, PPP1R14B, PPP2R1A, PPP4C, PRDM1, PRDX1, PRDX2, PRDX3, PRDX4, PRDX5, PRDX6, PRELID1, PRKDC, PRMT1, PRPF40A, PRRX1, PRSS23, PRXL2A, PSMA1, PSMA2, PSMA3, PSMA4, PSMA5, PSMA7, PSMB1, PSMB2, PSMB3, PSMB4, PSMB5, PSMB6, PSMB7, PSMC3, PSMC5, PSMC6, PSMD13, PSMD2, PSMD4, PSMD7, PSMD8, PSME1, PSME2, PSMG2, PTCH1, PTGR1, PTK7, PTMA, PTMS, PTN, PTTG1, PUF60, PYURF, QPRT, RAB11A, RAB13, RAB14, RAB1A, RAB2A, RAB34, RABAC1, RAC1, RACK1, RAI14, RALY, RAMP1, RAN, RANBP1, RASD1, RBBP4, RBBP7, RBIS, RBM17, RBM3, RBM8A, RBP7, RBX1, RCN1, RCN2, RER1, REV3L, REX1BD, RHEB, RHOA, RHOC, RNASEH2C, RNF181, RNF187, RNF7, RNH1, RNPS1, ROMO1, RORB, RPAIN, RPL10, RPL10A, RPL11, RPL12, RPL13A, RPL14, RPL15, RPL18A, RPL19, RPL21, RPL22, RPL22L1, RPL23A, RPL24, RPL26, RPL26L1, RPL27, RPL27A, RPL28, RPL29, RPL30, RPL32, RPL34, RPL35, RPL35A, RPL37, RPL37A, RPL39, RPL4, RPL6, RPL7, RPL7A, RPL7L1, RPL8, RPL9, RPLP0, RPLP1, RPLP2, RPN2, RPS11, RPS12, RPS13, RPS14, RPS15, RPS15A, RPS16, RPS18, RPS19, RPS19BP1, RPS2, RPS21, RPS23, RPS24, RPS25, RPS26, RPS27, RPS27A, RPS27L, RPS28, RPS29, RPS3, RPS3A, RPS4X, RPS5, RPS6, RPS8, RPSA, RSL24D1, RSRP1, RTF2, RTL8C, RTN3, RTRAF, RWDD1, S100A11, S100A13, S100A16, S100A4, S100A6, SAP18, SAR1A, SAT2, SCAND1, SCP2, SDC2, SDF2L1, SDF4, SDHD, SEC11A, SEC61A1, SEC61B, SEC61G, SELENOF, SELENOH, SELENOM, SELENOS, SELENOW, SEM1, SERF2, SERP1, SERPINB6, SERPINH1, SET, SF3B2, SF3B5, SF3B6, SFRP1, SFRP4, SH3BGRL, SH3BGRL3, SIVA1, SKA2, SKP1, SLC25A5, SLC25A6, SLC39A1, SLC39A6, SLC39A7, SLC5A3, SLIRP, SMAD5, SMARCB1, SMC3, SMC4, SMDT1, SMIM26, SMIM7, SMS, SNF8, SNRPB, SNRPB2, SNRPC, SNRPD1, SNRPD2, SNRPD3, SNRPE, SNRPF, SNRPG, SNU13, SNW1, SNX3, SNX6, SOCS1, SOCS2, SP3, SPARCL1, SPCS1, SPCS2, SPCS3, SPIN1, SPON2, SRI, SRM, SRP14, SRP19, SRP72, SRP9, SRRM1, SRSF10, SRSF2, SRSF3, SRSF6, SRSF7, SRSF9, SSB, SSBP1, SSBP4, SSNA1, SSR1, SSR2, SSR3, SSR4, SSU72, STMN1, STMP1, STOML2, STRAP, STUB1, SUB1, SUCLG1, SUMO1, SUMO2, SUPT16H, SURF4, TAF10, TAGLN2, TALDO1, TAX1BP3, TBCA, TBCB, TCEA1, TCEAL7, TCEAL8, TCEAL9, TCF12, TCF4, TFG, TGFB1I1, TGFBI, TGM2, THOC7, THRAP3, THY1, TIA1, TIMM13, TIMM8B, TLE5, TMA7, TMBIM4, TMCO1, TMED10, TMED2, TMED4, TMED9, TMEM106B, TMEM141, TMEM147, TMEM14B, TMEM14C, TMEM167A, TMEM205, TMEM208, TMEM219, TMEM230, TMEM256, TMEM258, TMEM263, TMEM59, TMEM9, TMEM98, TMSB10, TMSB4X, TNC, TOMM20, TOMM22, TOP2A, TP53I3, TPBG, TPI1, TPM3, TPM4, TRA2A, TRAM1, TRAPPC1, TRAPPC2L, TRIOBP, TRIP6, TRIR, TRMT112, TSEN34, TSPAN3, TUBA1A, TUBA1B, TUBB, TUFM, TUT4, TWIST2, TXN, TXN2, TXNDC17, TXNIP, TXNL1, TXNL4A, TYMS, U2SURP, UBA52, UBB, UBE2C, UBE2D2, UBE2E3, UBE2I, UBE2L3, UBE2M, UBE2N, UBE2R2, UBE2S, UBE2V2, UBL5, UBXN1, UBXN4, UFC1, UFM1, UPF3A, UQCC2, UQCR10, UQCR11, UQCRB, UQCRC2, UQCRFS1, UQCRH, UQCRQ, UXT, VCAN, VDAC1, VDAC3, VEGFB, VKORC1, VPS28, VPS29, WDR83OS, WFDC1, WLS, WNT2, WNT4, WNT5A, XPO1, XRCC5, XRCC6, XRN2, YBX1, YIF1A, YIPF3, YTHDF2, YWHAB, YWHAE, YWHAH, YWHAQ, ZBTB38, ZC3H13, ZC3H15, ZCRB1, ZNF22, ZNF428, ZNF516, ZNF704, ZNF706, ZNHIT1, ZRANB2, ZYX
